Paper: PMC7291670
Source: Rummagene, which extracts columns of genes from supplementary tables. Genes are given as human symbols even where the study used another organism, and not in the table's order.

Column: ol-20-01-0193.nxml--A_LUAD
Caption: causal genes for LUAD survival and one significant causal gene in LUSC using FDR-q<0.15 (**Table II**)  Result of time-to-event instrument variable analysis for causal genesGeneARNTL2SEMA3GSDPRCLIC5LIMS2EMP2CA7LOC116437B, LUSCPREX2
Genes (8): PREX2, SEMA3G, EMP2, BMAL2, CAVIN2, LIMS2, CA7, CLIC5
